Gene lists read by software from the paper's tables and supplementary files (Rummagene). Names were converted to human gene symbols, whatever the organism studied; row order is not kept.

Genes (11): ADH1B CCNB2 FNDC5 MAPT MTHFD1L PDK4 PLIN1 PLIN5 SLC2A4 TK1 TUBB
Column: DataSheet_1.docx-0-x
Caption: in key module and 605 GMRGs, there were 76 GMRG-DEGs ( Figure 2A , **Table S1**)  Click here for additional data file

Genes (11): CA9 CKS2 DNMT3B FBP2 GPX3 IGF2BP2 PPARG PPARGC1A RBP4 RRM2 SLC2A1
Column: DataSheet_1.docx-0-x_1
Caption: in key module and 605 GMRGs, there were 76 GMRG-DEGs ( Figure 2A , **Table S1**)  Click here for additional data file

Genes (11): ACACB AMPD1 ATIC CDC25C CTPS1 MBOAT7 PLP1 PRKAA2 PTTG1 TOP2A TPM2
Column: DataSheet_1.docx-0-x_2
Caption: in key module and 605 GMRGs, there were 76 GMRG-DEGs ( Figure 2A , **Table S1**)  Click here for additional data file

Genes (11): BRCA1 DNMT1 FABP7 GLA MEF2C MTHFD2 RBP1 SLC19A1 SQLE STMN1 TYMS
Column: DataSheet_1.docx-0-x_3
Caption: in key module and 605 GMRGs, there were 76 GMRG-DEGs ( Figure 2A , **Table S1**)  Click here for additional data file

Genes (11): ACTN3 CD36 FADS1 GGH MPZ MSH6 PPAT SHMT2 SLC1A5 TOMM40 UCP3
Column: DataSheet_1.docx-0-x_4
Caption: in key module and 605 GMRGs, there were 76 GMRG-DEGs ( Figure 2A , **Table S1**)  Click here for additional data file

Genes (11): DUSP12 EGF FABP3 GSS HMGA1 MAOB NOS1 PHGDH SHMT1 TFRC TXNDC9
Column: DataSheet_1.docx-0-x_5
Caption: in key module and 605 GMRGs, there were 76 GMRG-DEGs ( Figure 2A , **Table S1**)  Click here for additional data file

Genes (9): CDKN2A CXCL8 GAMT GSK3B LEPR LPL RYR1 SLC6A8 TP73
Column: DataSheet_1.docx-0-x_6
Caption: in key module and 605 GMRGs, there were 76 GMRG-DEGs ( Figure 2A , **Table S1**)  Click here for additional data file

Genes (5): CDKN2A DNMT1 MPZ MTHFD2 TPM2
Column: DataSheet_1.docx-1-gene; fendo-14-1245629.nxml--id; fendo-14-1245629.nxml--Unnamed_0
Caption: in key module and 605 GMRGs, there were 76 GMRG-DEGs ( Figure 2A , **Table S1**)  Click here for additional data file

Paper: PMC10591078
